Paper: PMC12716446
Gene lists read by software from the paper's tables and supplementary files (Rummagene). Names were converted to human gene symbols, whatever the organism studied; row order is not kept.

Column: iovs-66-15-57_s001.docx-0-Primer; iovs-66-15-57_s001.docx-2-Antibody
Genes (5): NANOG, GAPDH, SOX2, PIEZO1, DOT1L
